Paper: PMC7645794
Source: Rummagene, which extracts columns of genes from supplementary tables. Genes are given as human symbols even where the study used another organism, and not in the table's order.

Column: 41598_2020_76169_MOESM1_ESM.docx-0-Gene
Caption: the present study and their respective relative expression levels is presented in Supplemental Table **S1**  Supplementary Tables
Genes (12): ABCA12 INHBA CDSN TJP1 PXN KLK7 SLC27A3 GBA1 CAV1 OCLN UGCG IL6

Column: 41598_2020_76169_MOESM1_ESM.docx-1-Gene_Symbol
Caption: the present study and their respective relative expression levels is presented in Supplemental Table **S1**  Supplementary Tables
Genes (14): GAPDH PXN GBA1 KLK7 SLC27A3 CAV1 CDSN ABCA12 INHBA UGCG OCLN TJP1 ACTB IL6
